Gene lists read by software from the paper's tables and supplementary files (Rummagene). Names were converted to human gene symbols, whatever the organism studied; row order is not kept.

Genes (2187): A2M, ABAT, ABCA1, ABCA13, ABCA2, ABCA3, ABCA7, ABCB1, ABCB4, ABCC1, ABCC10, ABCC2, ABCC3, ABCC4, ABCC5, ABCC6, ABCG1, ABCG2, ABHD12, ABI3BP, ABL2, ACACA, ACACB, ACKR1, ACLY, ACP1, ACP2, ACP3, ACP5, ACP6, ACRBP, ACTN1, ACTN4, ACVR1, ACVR1B, ACVR2A, ACVR2B, ACVRL1, ADA, ADA2, ADAM10, ADAM12, ADAM17, ADAM23, ADAM28, ADAM8, ADAM9, ADAMDEC1, ADAMTS1, ADAMTS10, ADAMTS13, ADAMTS17, ADAMTS2, ADAMTS5, ADAMTS6, ADAMTSL4, ADGRE2, ADGRE3, ADGRG1, ADGRG3, ADH5, ADHFE1, ADK, ADM, ADM2, ADORA1, ADORA2A, ADORA2B, ADORA3, ADRB1, ADRB2, AEBP1, AGA, AGER, AGGF1, AGPAT2, AGRP, AHR, AIMP1, AKR1A1, AKR1B1, AKR1C1, AKR1C2, AKR1C3, AKT1, AKT2, AKT3, ALCAM, ALDH16A1, ALDH1A1, ALDH1A2, ALDH1B1, ALDH2, ALDH3A2, ALDH3B1, ALDH4A1, ALDH5A1, ALDH6A1, ALDH7A1, ALDH8A1, ALDH9A1, ALOX12, ALOX15, ALOX15B, ALOX5, ALOX5AP, ALPL, AMD1, AMH, AMPD3, AMY2B, ANG, ANGPT1, ANGPT2, ANGPTL6, ANKK1, ANPEP, ANTXR2, ANXA1, ANXA2, AOAH, APAF1, APEX1, APH1B, APOA2, APOBEC3A, APOBEC3G, APOL1, APP, AQP1, ARNT, ARSA, ARSG, ASGR1, ASIC1, ASIC3, ATF1, ATG4B, ATG4C, ATIC, ATM, ATP1A4, ATP1B1, ATP1B2, ATP1B3, ATP2A1, ATP2A2, ATP2A3, ATP2B4, ATP2C1, ATP2C2, ATP7B, ATRAID, ATRN, AURKB, AURKC, AXIN2, AXL, AZIN1, B4GALT1, BACE1, BACE2, BAMBI, BCAT1, BCL2, BCL2A1, BCL2L1, BCL2L2, BCR, BICD1, BIRC2, BIRC3, BIRC5, BLK, BLM, BMP1, BMP2, BMP2K, BMP4, BMP6, BMP8A, BMP8B, BMPR1A, BMPR2, BPHL, BPI, BRCA1, BRD2, BRD3, BRPF3, BRSK1, BSG, BST1, BST2, BTD, BTLA, BTN3A1, BTN3A2, BTN3A3, BTNL8, C1QA, C1QB, C1QC, C1QTNF6, C1R, C1RL, C2, C3, C3AR1, C4A, C4B, C4BPA, C4BPB, C5, C5AR1, C6orf120, C8G, CA11, CA13, CA2, CA4, CA6, CA8, CACNA1A, CACNA1D, CACNA1E, CACNA1H, CACNA1I, CACNA2D3, CACNA2D4, CACNB2, CACNB3, CACNB4, CACNG6, CAD, CALCRL, CALM1, CALM2, CALM3, CALU, CAMK1, CAMK1D, CAMK2D, CAMK2G, CAMK4, CAMKK2, CAPN1, CAPN2, CAPNS1, CAPZA1, CAPZA2, CARM1, CASP1, CASP2, CASP3, CASP6, CASP7, CASP8, CASP9, CAT, CATSPER1, CATSPER2, CBLN3, CBR1, CBR3, CCDC3, CCL2, CCL23, CCL28, CCL3, CCL3L1, CCL3L3, CCL4, CCL4L1, CCL4L2, CCL5, CCN2, CCNA1, CCNB1, CCND1, CCND2, CCND3, CCNE1, CCNE2, CCNT1, CCR1, CCR2, CCR3, CCR4, CCR5, CCR6, CCR7, CCR8, CCR9, CCRL2, CD101, CD109, CD14, CD151, CD160, CD163, CD163L1, CD164, CD164L2, CD177, CD180, CD1A, CD1B, CD1C, CD1D, CD1E, CD200R1, CD207, CD209, CD22, CD226, CD244, CD247, CD27, CD274, CD28, CD300A, CD300C, CD300E, CD300LB, CD300LD, CD300LF, CD302, CD320, CD33, CD36, CD37, CD38, CD3D, CD3E, CD3G, CD4, CD40, CD44, CD47, CD48, CD5, CD52, CD53, CD55, CD58, CD59, CD6, CD63, CD68, CD69, CD7, CD70, CD72, CD79B, CD81, CD82, CD83, CD84, CD86, CD8A, CD9, CD93, CD96, CDA, CDC25A, CDC25B, CDC42, CDC42BPA, CDC42BPB, CDC7, CDCP1, CDH1, CDH13, CDH2, CDK10, CDK11A, CDK11B, CDK12, CDK13, CDK14, CDK15, CDK19, CDK2, CDK3, CDK5R1, CDK8, CDK9, CDKL1, CDKN1A, CEACAM6, CEL, CELA1, CELSR1, CELSR2, CELSR3, CES1, CETP, CFD, CFH, CHGB, CHI3L1, CHI3L2, CHIT1, CHL1, CHRFAM7A, CHRNA10, CHRNA2, CHRNB1, CHRNB2, CHRNE, CHST10, CHST11, CHST12, CHST13, CHST2, CHST8, CHSY1, CHUK, CILK1, CILP, CISD1, CKLF, CLCF1, CLCN1, CLCN2, CLCN3, CLEC10A, CLEC11A, CLEC3B, CLEC4C, CLK4, CLSTN1, CMKLR1, CNGA1, CNGA4, CNP, CNR1, CNR2, CNTNAP3, COCH, COL10A1, COL11A2, COL13A1, COL15A1, COL17A1, COL18A1, COL19A1, COL23A1, COL24A1, COL26A1, COL27A1, COL4A1, COL4A3, COL4A4, COL5A2, COL5A3, COL6A1, COL6A2, COL6A3, COL7A1, COL9A2, COL9A3, COLQ, COMT, COPA, COQ8A, COQ8B, CORIN, COXFA4, CPA3, CPA5, CPAMD8, CPM, CPQ, CPT1A, CPT1B, CPT2, CPXM1, CR1, CR1L, CR2, CRB2, CREG1, CRELD2, CRHR2, CRIM1, CRISP2, CRISP3, CRISPLD2, CRTAM, CRTAP, CRY2, CSF1R, CSF2RB, CSF3R, CSK, CSNK1A1L, CSNK1D, CSNK1E, CSNK1G1, CSNK1G2, CSNK1G3, CSNK2A2, CST3, CST7, CTBS, CTLA4, CTNNB1, CTRC, CTSA, CTSB, CTSC, CTSD, CTSF, CTSG, CTSH, CTSK, CTSS, CTSW, CTSZ, CX3CR1, CXCL1, CXCL10, CXCL16, CXCL5, CXCL6, CXCL8, CXCL9, CXCR1, CXCR2, CXCR6, CYB5D2, CYB5R3, CYP11A1, CYP17A1, CYP1B1, CYP21A2, CYP24A1, CYP26B1, CYP27A1, CYP2C8, CYP2D6, CYP2E1, CYP2J2, CYP2R1, CYP2S1, CYP2U1, CYP46A1, CYP4B1, CYP4F12, CYP4F2, CYP4F22, CYP4F3, CYP4V2, CYP51A1, CYTL1, DAG1, DAGLA, DAGLB, DAPK1, DAPK2, DAPK3, DBH, DCK, DCLK2, DCPS, DCT, DDO, DDOST, DDR1, DEAF1, DEFA3, DEFA4, DERL1, DGAT1, DGCR6, DHFR, DHFR2, DHODH, DHRS1, DHRS12, DHRS13, DHRS3, DHRS4, DHRS4L2, DHRS7, DHRS7B, DHRS9, DKK3, DLD, DLK1, DMKN, DMPK, DNASE1, DNASE1L3, DNMT1, DNMT3A, DNPEP, DPEP2, DPEP3, DPP4, DPP7, DPP8, DPP9, DPYD, DRAXIN, DRD4, DST, DSTYK, DUSP3, DUT, DYRK1A, DYRK4, EBPL, ECE1, ECM1, ECRG4, EDAR, EDEM2, EDN1, EDN3, EEF2, EFEMP2, EFNA1, EFNA5, EFTUD2, EGF, EGFL8, EGLN1, EGLN2, EGLN3, EHMT1, EHMT2, EIF2AK1, EIF2AK2, EIF2AK3, EIF2AK4, EIF4E, ELANE, ELOVL6, EMC10, EMID1, EMILIN2, ENC1, ENDOU, ENG, ENGASE, ENPP1, ENPP2, ENPP3, ENPP5, ENTPD1, ENTPD6, EP300, EPAS1, EPDR1, EPHA1, EPHA4, EPHB1, EPHB2, EPHB3, EPHB4, EPHB6, EPHX1, EPHX2, EPOR, ERAP1, ERBB2, ERBB3, ERCC5, EREG, ERN1, ERO1A, ERP29, ERP44, ESM1, ESR1, ESR2, EVI2B, EXTL2, F10, F11R, F13A1, F2R, F2RL1, F2RL3, F5, F7, FAAH, FAM20A, FAM20C, FAM3B, FARS2, FAS, FASLG, FASN, FBLN2, FBLN5, FBLN7, FBN1, FBN2, FBP1, FCAR, FCER1A, FCER2, FCGBP, FCGR1A, FCGR2A, FCGR2B, FCGR2C, FCGR3A, FCGR3B, FCGRT, FCN1, FCRL1, FCRL2, FCRL3, FCRL5, FCRL6, FCRLA, FDFT1, FER, FES, FFAR2, FFAR3, FFAR4, FGF2, FGF9, FGFBP2, FGFR1, FGFR2, FGFR4, FGFRL1, FGL2, FGR, FKBP11, FKBP15, FKBP1A, FKBP1B, FKBP9, FKRP, FKTN, FLT1, FLT3, FLT4, FMO4, FMO5, FN1, FNDC5, FNTB, FOLR2, FOLR3, FOS, FPGS, FPR1, FPR2, FPR3, FST, FSTL1, FSTL3, FSTL4, FUCA1, FUCA2, FURIN, FXYD2, FYN, FZD3, GAA, GABBR1, GABRD, GABRR2, GAK, GALC, GALE, GALK1, GALNS, GALNT1, GALNT2, GANAB, GANC, GAPDH, GART, GAS6, GBA1, GBA2, GCK, GCLC, GDF10, GDF11, GDF15, GDF7, GFM1, GFM2, GFOD2, GFPT1, GGCX, GGH, GGPS1, GGT1, GGT5, GGT7, GHRL, GLB1, GLO1, GLP1R, GLUL, GMNN, GNAS, GNLY, GNPTG, GNS, GP1BA, GP5, GPA33, GPBAR1, GPC1, GPC2, GPD2, GPI, GPLD1, GPM6A, GPNMB, GPR135, GPR141, GPR146, GPR15, GPR153, GPR160, GPR161, GPR162, GPR17, GPR171, GPR18, GPR183, GPR19, GPR20, GPR25, GPR27, GPR35, GPR42, GPR55, GPR65, GPR68, GPR83, GPR84, GPX1, GPX2, GPX3, GPX4, GPX7, GREM2, GRIK1, GRIK3, GRIK4, GRIN3A, GRIN3B, GRK3, GRK4, GRK5, GRK6, GRM2, GRN, GSK3B, GSN, GSR, GSS, GSTA4, GSTCD, GSTK1, GSTM1, GSTM2, GSTM3, GSTM4, GSTM5, GSTO1, GSTO2, GSTT1, GSTZ1, GUCY1A1, GUCY2C, GUSB, GYPA, GYPB, GYPC, GYPE, GZMA, GZMB, GZMH, GZMK, GZMM, H1-0, H1-2, H1-4, H3-3A, H3-3B, H3C2, H3C4, H3C6, H4C12, H4C16, H4C5, H4C8, H6PD, HABP4, HAGH, HAPLN3, HBEGF, HCAR1, HCAR2, HCAR3, HCK, HDAC10, HDAC11, HDAC4, HDAC7, HDGF, HEBP1, HEXA, HIF1A, HIPK1, HIPK2, HIPK3, HKDC1, HLA-A, HLA-B, HLA-C, HLA-DOB, HLA-DPA1, HLA-DPB1, HLA-DQA2, HLA-DRA, HLA-DRB1, HLA-DRB5, HLA-G, HLCS, HMGCR, HMOX1, HNMT, HP, HPD, HPGD, HPSE, HPX, HRAS, HRH4, HS3ST1, HSD17B1, HSD17B11, HSD17B14, HSD17B3, HSD17B7, HSD3B7, HSP90AA1, HSPA1B, HSPA5, HSPB1, HSPG2, HSPH1, HTR3A, HTR6, HTRA1, HTRA3, HTT, HYAL3, IARS1, ICAM1, ICAM2, ICAM3, ICMT, ICOS, ICOSLG, IDO1, IFI30, IFIT1, IFITM1, IFNAR1, IFNAR2, IFNG, IFNGR1, IFNGR2, IFNL1, IGF1R, IGF2R, IGFALS, IGFBP2, IGFBP3, IGFBP4, IGFBP6, IGFBP7, IGLL5, IGSF11, IGSF8, IK, IKBKB, IKBKE, IL10, IL10RA, IL10RB, IL11RA, IL12RB1, IL12RB2, IL15, IL15RA, IL16, IL17D, IL17RA, IL17RB, IL17RC, IL17RE, IL18, IL18BP, IL18R1, IL18RAP, IL1R1, IL1R2, IL1RAP, IL1RN, IL21R, IL24, IL27, IL2RA, IL2RB, IL32, IL33R, IL4, IL40, IL4R, IL6, IL6R, IL6ST, IL7R, ILK, IMPA1, IMPA2, IMPDH1, IMPG2, INHBB, INSL3, INSR, IRAK2, IRAK3, IRAK4, ISG15, ITGA1, ITGA2, ITGA3, ITGA4, ITGA5, ITGA6, ITGA7, ITGA9, ITGAD, ITGAE, ITGAL, ITGAM, ITGAV, ITGAX, ITGB1, ITGB2, ITGB3, ITGB5, ITGB7, ITIH2, ITIH3, ITIH4, ITK, ITLN1, ITM2B, ITPR1, ITPR2, ITPR3, IVNS1ABP, JAG1, JAK2, JAM2, JAM3, JAML, JUN, KALRN, KARS1, KAT2B, KBTBD11, KBTBD2, KBTBD7, KBTBD8, KCNA2, KCNA3, KCNA6, KCNB1, KCNC3, KCNE1, KCNG2, KCNH2, KCNH3, KCNH8, KCNJ10, KCNJ12, KCNJ15, KCNJ2, KCNK13, KCNK17, KCNK5, KCNK6, KCNK7, KCNMA1, KCNN4, KCNQ4, KCNQ5, KCNS1, KCNT1, KDM1A, KDM1B, KDM4C, KDSR, KEAP1, KHK, KIF11, KIR2DL1, KIR2DL3, KIR2DS4, KIR3DL1, KIR3DL2, KISS1R, KL, KLF5, KLHL12, KLHL17, KLHL18, KLHL2, KLHL20, KLHL21, KLHL22, KLHL23, KLHL24, KLHL26, KLHL27, KLHL29, KLHL3, KLHL30, KLHL32, KLHL35, KLHL36, KLHL5, KLHL6, KLHL7, KLHL8, KLHL9, KLK1, KLKB1, KLRB1, KLRC1, KLRC2, KLRD1, KLRK1, KMO, KRT18, KSR1, KYNU, LACTB, LAIR1, LAIR2, LAMA2, LAMA5, LAMB2, LAMB3, LAMC1, LAMC3, LAMP3, LAP3, LARS1, LATS2, LCAT, LCN2, LCN8, LDHA, LDHB, LDLR, LEAP2, LEFTY1, LEP, LEPR, LGALS1, LGALS3BP, LGALS8, LGALS9, LGMN, LGR4, LGR6, LIG1, LILRA1, LILRA2, LILRA3, LILRA4, LILRA5, LILRA6, LILRB1, LILRB2, LILRB4, LILRB5, LIMK1, LINGO2, LIPA, LIPC, LIPH, LIPN, LMAN1, LMCD1, LMNA, LMTK1, LMTK2, LMTK3, LNPEP, LOXL2, LOXL3, LPAR1, LPAR2, LPAR3, LPAR5, LPAR6, LPL, LRP8, LRPAP1, LRRC4, LRRC4B, LRRK1, LRRK2, LRRN1, LRRN3, LSS, LTA, LTA4H, LTB, LTB4R, LTBP2, LTBP3, LTBP4, LTBR, LY75, LY86, LY9, LY96, LYG1, LYN, LYPD5, LYZ, M6PR, MADCAM1, MAG, MAK, MAN1B1, MAN2B1, MANBA, MANF, MAP2K1, MAP2K2, MAP2K4, MAP2K5, MAP3K1, MAP3K10, MAP3K11, MAP3K12, MAP3K13, MAP3K2, MAP3K4, MAP3K5, MAP3K6, MAP3K7, MAP3K8, MAP3K9, MAP4K1, MAP4K4, MAP4K5, MAPK1, MAPK13, MAPK14, MAPK3, MAPK6, MAPK7, MAPK8, MAPK9, MAPKAPK2, MAPKAPK3, MAPKAPK5, MARK2, MARK3, MARK4, MAST2, MAST3, MAST4, MASTL, MATK, MATN2, MBNL1, MBTPS1, MC1R, MCHR1, MCL1, MCOLN1, MCOLN2, MCOLN3, MDM2, ME1, MELTF, MERTK, METAP1, METAP2, METRN, MFAP1, MFGE8, MFNG, MGAM, MGAT4A, MGLL, MGMT, MGP, MGST1, MGST2, MGST3, MIF, MINK1, MITF, MKNK1, MKNK2, MLKL, MLX, MLYCD, MME, MMEL1, MMP1, MMP11, MMP14, MMP17, MMP24, MMP25, MMP28, MMP9, MMRN1, MMRN2, MOK, MPI, MPL, MPO, MPZ, MPZL3, MR1, MRGPRE, MSLN, MSR1, MST1, MTAP, MTOR, MUC1, MUC16, MUC4, MVD, MYDGF, MYLK, MYLK4, MYO3B, NAAA, NAALAD2, NAE1, NAGA, NAGLU, NAMPT, NAPSA, NAT1, NAXE, NBL1, NCAM1, NCEH1, NCOA3, NCOR2, NCR1, NCR3, NCSTN, NDFIP1, NECTIN1, NECTIN2, NECTIN3, NEGR1, NEK1, NEK11, NEK3, NEK6, NEK7, NEK9, NELL2, NENF, NEU1, NFKB1, NFKBIA, NID1, NISCH, NKTR, NLGN2, NLRP3, NMB, NMT1, NMUR1, NOD1, NOD2, NOG, NOS2, NOS3, NOTCH1, NOTCH2, NOTCH4, NPC1, NPPA, NPTX2, NQO1, NQO2, NR1D1, NR1D2, NR1H3, NR2C1, NR2C2, NR2F6, NR3C1, NR3C2, NR4A2, NRBP1, NRG1, NRP1, NRXN1, NT5E, NTNG1, NTSR1, NUAK1, NUAK2, NUCB1, NUCB2, NUP210, NUP62, OAS1, OBSCN, OCLN, ODC1, OLFM4, OLFML1, OLFML2B, OPN1SW, OPN3, OPRL1, ORM1, ORM2, OVGP1, OXER1, OXSR1, OXTR, P2RX1, P2RX4, P2RX5, P2RX6, P2RX7, P2RY12, P2RY13, P2RY14, P2RY2, P3H1, P4HTM, PAK1, PAK2, PAK4, PAM, PAOX, PARM1, PARP1, PARP2, PARP4, PASK, PCSK5, PCSK6, PCSK7, PCYOX1, PCYOX1L, PDCD1, PDCD1LG2, PDCD4, PDE1B, PDE2A, PDE3B, PDE4A, PDE4B, PDE4D, PDE5A, PDE6B, PDE6C, PDE6D, PDE6G, PDE6H, PDE7A, PDE8A, PDE8B, PDE9A, PDF, PDGFB, PDGFC, PDGFD, PDIA3, PDIA6, PDK1, PEAK1, PEPD, PF4V1, PGF, PGGT1B, PGLYRP1, PGLYRP2, PHKG1, PHKG2, PHOSPHO1, PI16, PI3, PIGF, PIGK, PIGT, PIK3C2A, PIK3C2B, PIK3C3, PIK3CA, PIK3CG, PIK3IP1, PIK3R1, PIM1, PIM3, PIN1, PINK1, PIP4K2B, PIP4K2C, PIP5K1A, PIP5K1C, PKD2, PKD2L1, PKD2L2, PKN1, PKN3, PLA2G12A, PLA2G15, PLA2G2C, PLA2G4A, PLA2G4B, PLA2G6, PLA2G7, PLAA, PLAU, PLAUR, PLBD1, PLBD2, PLCG2, PLD1, PLD2, PLEK, PLGLB1, PLGLB2, PLIN2, PLK1, PLOD1, PLSCR1, PLTP, PLXNB1, PLXNC1, PMEL, PMP22, PNP, PODN, POGLUT1, POLB, POLE, POMC, PON2, POR, PPARA, PPARD, PPARG, PPAT, PPIA, PPID, PPIE, PPIF, PPIG, PPIH, PPIL1, PPIL2, PPIL3, PPM1B, PPME1, PPOX, PPP3CA, PPP5C, PPT1, PPWD1, PRADC1, PRB3, PRCP, PREP, PRF1, PRG4, PRKAA1, PRKAB1, PRKCA, PRKCB, PRKCD, PRKCE, PRKCH, PRKCQ, PRKCSH, PRKCZ, PRKD1, PRKD2, PRKD3, PRKG1, PRKG2, PRLR, PRMT3, PRNP, PROC, PROCR, PROK2, PROS1, PROZ, PRPF4, PRR29, PRR4, PRRT3, PRSS1, PRSS22, PRSS33, PRSS36, PRSS53, PRTN3, PSAP, PSEN1, PSEN2, PSENEN, PSMA2, PSMA4, PSMA6, PSMB1, PSMB11, PSMB3, PSMB5, PSMB6, PSMB7, PSMB8, PSMB9, PSMG3, PTGDR, PTGDR2, PTGDS, PTGER2, PTGER4, PTGES, PTGFR, PTGFRN, PTGIR, PTGS1, PTGS2, PTH2R, PTK2, PTK2B, PTK7, PTP4A1, PTPN1, PTPN12, PTPN13, PTPN2, PTPN22, PTPN7, PTPRA, PTPRB, PTPRC, PTPRF, PTPRG, PTPRJ, PTPRN, PTPRS, PVR, PXDN, PYGL, PZP, QDPR, QPCT, QSOX1, RAB35, RAD51, RAF1, RAMP1, RAMP3, RANBP2, RARA, RARG, RASGRP3, RB1, RBBP9, RCE1, RECQL, REG4, RELT, RET, RETN, REV3L, RGS12, RHCE, RHD, RIOK1, RIOK2, RIOK3, RIPK1, RIPK2, RIPK3, RIPK4, RLN1, RLN2, RNASE1, RNASE2, RNASE3, RNASE6, RNASEH1, RNASET2, RNLS, RNPEP, ROCK1, ROCK2, ROR2, RORA, RORC, RPN1, RPN2, RPS6KA1, RPS6KA2, RPS6KA4, RPS6KA5, RPS6KB1, RPS6KB2, RPS6KL1, RRM1, RRM2B, RSPO4, RTN3, RTN4, RXFP2, RXRA, RYK, RYR1, RYR2, S100A12, S100A13, S100A8, S100A9, S100B, S1PR1, S1PR2, S1PR3, S1PR4, S1PR5, SAE1, SARAF, SBK1, SCARB1, SCD, SCD5, SCG5, SCGB1C1, SCGB3A1, SCGB3A2, SCN2B, SCN4A, SCN5A, SCN8A, SCN9A, SCNN1A, SCNN1D, SCP2, SCPEP1, SDC2, SDC4, SDR42E1, SECTM1, SELENOS, SELL, SELP, SELPLG, SEMA3A, SEMA3C, SEMA4B, SEMA4D, SEMA6B, SEMG1, SENP6, SENP7, SERPINA1, SERPINB1, SERPINB10, SERPINB2, SERPINB6, SERPINB8, SERPINB9, SERPINC1, SERPINE1, SERPINE2, SERPINF1, SERPINF2, SERPING1, SERPINI1, SF3B3, SFN, SFRP1, SFRP2, SFRP5, SFTPB, SFTPD, SGK1, SGSH, SHISA2, SIDT2, SIGLEC10, SIGLEC11, SIGLEC12, SIGLEC5, SIGLEC6, SIGLEC7, SIGLEC9, SIGMAR1, SIK1, SIK2, SIK3, SIRPA, SIRPB1, SIRPG, SIRT1, SIRT2, SIRT3, SLAMF1, SLAMF6, SLAMF7, SLAMF8, SLC11A2, SLC12A1, SLC12A2, SLC12A3, SLC12A4, SLC12A6, SLC12A7, SLC12A9, SLC15A2, SLC16A1, SLC18A1, SLC18A2, SLC19A1, SLC1A3, SLC1A7, SLC22A1, SLC22A15, SLC22A16, SLC22A17, SLC22A3, SLC22A31, SLC22A4, SLC22A5, SLC24A1, SLC27A1, SLC28A3, SLC29A1, SLC29A2, SLC29A3, SLC2A1, SLC2A5, SLC39A6, SLC3A2, SLC40A1, SLC41A2, SLC44A1, SLC47A1, SLC4A1, SLC5A10, SLC5A11, SLC5A3, SLC5A6, SLC67A1, SLC6A12, SLC6A13, SLC6A16, SLC6A6, SLC6A9, SLC7A5, SLC7A7, SLC7A8, SLC9A1, SLC9A3, SLCO3A1, SLCO4A1, SLCO4C1, SLK, SLPI, SMAD3, SMG1, SMN2, SMPD1, SMPD2, SMPDL3A, SMPDL3B, SNAP23, SNAP29, SNCA, SNRK, SOAT1, SOAT2, SOD1, SOD2, SORD, SPACA3, SPARC, SPEG, SPHK1, SPINK2, SPINT1, SPINT2, SPN, SPOCK2, SPON2, SPP1, SPX, SQLE, SRC, SRD5A1, SRD5A3, SRGN, SRPK1, SRPK2, SSR1, SSTR3, ST14, ST3GAL1, ST3GAL2, ST3GAL3, ST3GAL4, ST6GAL1, STAT1, STAT3, STAT5A, STAT5B, STAT6, STIM2, STK10, STK11, STK17A, STK17B, STK24, STK25, STK3, STK32B, STK32C, STK33, STK35, STK36, STK38, STK38L, STK39, STK4, STX1A, STYK1, SUCNR1, SULT1A1, SULT1A2, SULT1B1, SULT2B1, SUMF1, SV2A, SYK, TAB1, TAC4, TACR2, TAF1A, TAFA1, TAOK3, TAPBPL, TARS1, TAS1R3, TBK1, TBXAS1, TCN1, TCN2, TDP1, TEC, TEK, TESK1, TESK2, TEX101, TEX14, TF, TFF3, TFRC, TG, TGFA, TGFB3, TGFBI, TGFBR1, TGFBR2, TGFBR3, TGM1, TGM2, TGM3, THBD, THBS1, THBS2, THBS3, THNSL2, THRA, TIMP2, TIMP3, TK2, TKT, TLK1, TLR1, TLR10, TLR2, TLR3, TLR4, TLR5, TLR6, TM2D1, TM4SF1, TMED1, TMED9, TMEM123, TMEM9B, TMIGD2, TNF, TNFAIP2, TNFAIP6, TNFRSF10A, TNFRSF10B, TNFRSF10C, TNFRSF10D, TNFRSF11A, TNFRSF13C, TNFRSF14, TNFRSF17, TNFRSF18, TNFRSF1A, TNFRSF1B, TNFRSF25, TNFRSF4, TNFRSF8, TNFRSF9, TNFSF10, TNFSF12, TNFSF13, TNFSF13B, TNFSF14, TNFSF4, TNFSF8, TNIK, TNK2, TNKS, TNKS2, TNNC1, TNXB, TOP1MT, TOP2B, TOR2A, TP53, TPBG, TPCN1, TPCN2, TPH1, TPMT, TPO, TPP1, TPSAB1, TPSD1, TRAP1, TREM1, TRIB3, TRIO, TRPC1, TRPC3, TRPC6, TRPM2, TRPM4, TRPM6, TRPM7, TRPV1, TRPV2, TRPV4, TRPV5, TRPV6, TSG101, TSHR, TSPEAR, TSPO, TSSK6, TTL, TTN, TUB, TUBA1A, TUBA1B, TUBA1C, TUBA4A, TUBB, TUBB2A, TUBB2B, TUBB4A, TUBB6, TUBD1, TUBE1, TUBG2, TUFT1, TWSG1, TXK, TXN, TXNDC12, TXNRD1, TXNRD2, TYK2, TYMP, TYMS, UBA6, UCHL1, UGCG, UGGT1, UGT2B11, UGT2B17, UGT2B28, UGT8, UHMK1, ULK1, ULK2, ULK3, ULK4, UMPS, UPK3A, UPP1, USP47, USP7, UTP11, UTS2, VAMP1, VAMP2, VAMP8, VASH1, VCAM1, VCAN, VCL, VCP, VDR, VEGFA, VEGFB, VIM, VIPR1, VIPR2, VIT, VKORC1, VKORC1L1, VMO1, VN1R1, VPREB1, VRK1, VRK2, VSIG2, VSIR, VSTM1, VWF, WDR1, WEE1, WFIKKN1, WNK1, WNK2, WNT10B, WNT11, WNT16, WNT3, WNT5B, WNT7A, XBP1, XCL1, XCL2, XCR1, XYLT1, YARS1, YES1, YWHAG, ZAP70, ZP3
Column: 13052_2025_2048_MOESM1_ESM.xlsx-result-id

Genes (12): ADAM28, AOAH, CAPNS1, CCL4L2, CCND3, EP300, ERO1A, FPR3, LAMA5, PAM, RET, YWHAG
Column: 13052_2025_2048_MOESM2_ESM.xlsx-figure2_cloc_res-id

Paper: PMC12150520
